Paper: PMC9280625
Source: Rummagene, which extracts columns of genes from supplementary tables. Genes are given as human symbols even where the study used another organism, and not in the table's order.

Column: fimmu-13-926516.nxml--Molecule
Caption: group. Key signaling molecules of the intrathymic cellular network are summarized and presented in **Table 1**  Key signaling molecules of intrathymic cellular networkCD205β5tPRSS16DLL4CXCL12CCL21CCL25LTβRAireFezf2RANKRelbIFNγSCFTHGFIL-1IL-2IL-4IL-6IL-7IL-9IL-12IL-15IL-17IL-21IL-22IL-25TGFβTNFαTSLP
Genes (17): CCL21, CCL25, CXCL12, DLL4, IL15, IL17A, IL1B, IL2, IL22, IL4, IL6, IL7, IL9, KITLG, PRSS16, TNFRSF11A, TSLP
